Paper: PMC12713460
Source: Rummagene, which extracts columns of genes from supplementary tables. Genes are given as human symbols even where the study used another organism, and not in the table's order.

Column: ao5c08027_si_001.pdf-0-Gene_symbol
Genes (9): ATG12, ATG5, MAP1LC3A, MAP1LC3B, MFN1, MFN2, MTERF3, SQSTM1, VDAC1

Column: ao5c08027_si_001.pdf-0-Gene_symbol_1
Genes (9): ATF4, BCL2L13, CSNK2A1, CSNK2A2, CSNK2B, EIF2AK3, JUN, MAPK8, SRC

Column: ao5c08027_si_001.pdf-0-Gene_symbol_2
Genes (7): BCL2L1, BNIP3, E2F1, HIF1A, RELA, TFE3, TFEB

Column: ao5c08027_si_001.pdf-1-TOMM40
Genes (15): FUNDC1, PGAM5, PINK1, PRKN, RPS27A, TOMM20, TOMM22, TOMM5, TOMM6, TOMM7, TOMM70, UBA52, UBB, UBC, ULK1

Column: ao5c08027_si_001.pdf-1-TOM7
Genes (14): AMBRA1, CALCOCO2, GABARAP, MITF, NBR1, OPTN, PRKN, RHOT1, RHOT2, TAX1BP1, TBK1, USP15, USP30, USP8

Column: ao5c08027_si_001.pdf-1-HRAS
Genes (15): BNIP3L, CITED2, FIS1, FOXO3, KRAS, MRAS, NRAS, RAB7A, RAB7B, RRAS, RRAS2, SP1, TBC1D15, TBC1D17, TP53
